Paper: PMC5868177
Source: Rummagene, which extracts columns of genes from supplementary tables. Genes are given as human symbols even where the study used another organism, and not in the table's order.

Column: jcav09p1096.nxml--Gene
Caption: LUAD patients, the copy numbers of these genes were quantified by real-time PCR (Table **2**)  Relative gene copy numbers in LUAD cells compared with normal lung epithelial cells from the same patientBCL2L1CCND1CCNE1CDK4CDKN2ACSMD1EGFREMSYERBB2FGFR1FHITHMGA2METMYCPDGFRAPIK3CAPRDM1PTENPTPRDRB1RELVEGFAZNF217
Genes (23): BCL2L1 CCND1 CCNE1 CDK4 CDKN2A CSMD1 EGFR EMSY ERBB2 FGFR1 FHIT HMGA2 MET MYC PDGFRA PIK3CA PRDM1 PTEN PTPRD RB1 REL VEGFA ZNF217
